Source: Rummagene, which extracts columns of genes from supplementary tables. Genes are given as human symbols even where the study used another organism, and not in the table's order.

Genes (78): ADAM12, ADGRE2, AIF1, C2, C5, C6, C9, CALR, CCDC80, CCL2, CCL23, CCL27, CCL7, CD209, CD244, CD59, CD70, CLEC4M, CSF1, CXCL10, CXCL11, CXCL13, DLL1, DLL4, EHMT2, ENTPD1, EPHB2, FCN1, FGF18, GAS1, GDF15, GDF2, GPI, GREM1, HAVCR2, HCK, HMGB1, HTRA2, IL17B, IL22, IL34, IL37, IL6R, IL7, JAG1, JUN, KLRK1, LBP, LCK, LGMN, MAPK14, MAPK9, MAPKAPK3, MBL2, MCL1, MIF, NANOG, NID2, NR1D1, PDCD1LG2, PLCG1, PLK1, PRL, PSME1, RASA1, RGMB, SFRP1, SFTPD, SHC1, STAT1, TBK1, THBS2, THBS4, TIMP1, TNFRSF13B, TNFRSF21, VEGFA, ZAP70
Column: 41927_2020_150_MOESM1_ESM.xlsx-Functional_Grouping-Biomarker_name
Caption: (n = 8). Cross-sectional comparisons identified 202 elevated and 49 decreased proteins (Supplemental Table S**1**)  Additional file 1 Table S1. List of serum protein biomarkers that were altered in their levels in JDM patients relative to the heathy controls using SomaScan® technology, along with their response to treatment. For JDM associated biomarkers, data is presented as an average of Log2 transformed RFU values for each protein in untreated JDM (n = 8) and healthy controls (n = 12) and the fold change are given as Log2 fold change or raw RFU fold change JDM relative to controls. For longitudinal analysis of drug responsive biomarkers, data represents the average values for 7 pre and post treated JDM patients labeled as U-JDM (untreated JDM) and treated JDM. Biomarkers that responded to treatment are listed under column N as “normalized” while biomarkers that did not responded to treatment are listed as “Did not significantly respond”

Paper: PMC7528471
